Paper: PMC11968394
Source: Rummagene, which extracts columns of genes from supplementary tables. Genes are given as human symbols even where the study used another organism, and not in the table's order.

Column: fonc-15-1510052.nxml-Table_2-Assay
Genes (10): DYRK3 CLK2 PLK1 PLK2 MST1R CLK1 DYRK2 STK17A CLK4 TSSK1B
